Paper: PMC5358385
Gene lists read by software from the paper's tables and supplementary files (Rummagene). Names were converted to human gene symbols, whatever the organism studied; row order is not kept.

Column: pnas.1701512114.sd06.xlsx-C-Unnamed_2
Caption: human (n = 1345) expression datasets using BCSGs (Fig. S4 A and B and **Dataset S6 B and C**)
Genes (120): ADORA2B, AFG2A, AMBRA1, AMOTL1, AMZ1, ARFIP1, ARHGAP35, ASH1L, ASXL1, ATF7IP, BAZ1B, BCOR, BCR, BMAL2, BMPR1A, CD44, CDK13, CGGBP1, CLPTM1, CNOT1, DENND2B, DIP2A, ECPAS, EDIL3, EP300, EP400, ERBIN, FAM193A, FBXW7, FGFR2, FLNB, FNDC3A, FOXJ3, FRMD6, FRYL, GAB1, GARRE1, GATAD2B, GLI3, GNA12, GNAQ, HECTD1, HECTD4, HNRNPD, HSD17B12, IRAK1BP1, JMJD1C, KAT6A, KTN1, LAMA3, LPP, LRIG2, LRP6, LSM5, LUZP1, MAPRE1, MATR3, MBTPS1, MEF2A, MPHOSPH8, MTPAP, MYLK, NABP2, NCOA1, NCOA3, NEDD4, NF1, NPTN, NRAS, NXN, P2RY2, PARD3, PCBP2, PDS5A, PHF21A, PIK3R1, PPM1B, PPP1R12A, PRKD3, PROX2, PTEN, PUM1, RAB10, RALGAPB, RASA1, RBM14, RDX, RERE, RNF111, ROR1, RPRD2, RYBP, SETD2, SFI1, SLC12A2, SPRED1, SSBP3, STAG1, STAT5B, STAU1, TAB3, TAOK1, TCF12, TECPR2, TGFBR1, TNKS, TNRC6B, TRIM33, TRPS1, TTC7A, UBE2D2, WAC, WASF2, WNK1, YAP1, YTHDF3, ZMIZ2, ZMYND11, ZNF326, ZYG11B

Column: pnas.1701512114.sd06.xlsx-D-Unnamed_2
Caption: human (n = 1345) expression datasets using BCSGs (Fig. S4 A and B and **Dataset S6 B and C**)
Genes (107): ADORA2B, AMBRA1, ARFIP1, ARHGAP35, ARK2N, ASH1L, ASXL1, ATF7IP, BAZ1B, BCOR, BCR, BMAL2, BMPR1A, CD44, CDK13, CGGBP1, CLPTM1, CNOT1, DENND2B, DIP2A, ECPAS, EDIL3, EP300, EP400, ERBIN, FAM193A, FBXW7, FGFR2, FLNB, FNDC3A, FOXJ3, FRYL, GAB1, GARRE1, GLI3, GNA12, GNAQ, HECTD4, HNRNPD, HSD17B12, JMJD1C, KAT6A, KTN1, LAMA3, LPP, LRIG2, LRP6, LSM5, LUZP1, MAPRE1, MATR3, MBTPS1, MEF2A, MPHOSPH8, MTPAP, MYLK, NABP2, NCOA1, NCOA3, NEDD4, NF1, NPTN, NRAS, NXN, P2RY2, PARD3, PCBP2, PDS5A, PHF21A, PIK3R1, PPM1B, PPP1R12A, PRKD3, PTEN, PUM1, RALGAPB, RASA1, RBM14, RDX, RERE, RNF111, ROR1, RPRD2, RYBP, SETD2, SFI1, SLC12A2, SSBP3, STAG1, STAT5B, STAU1, TAOK1, TCF12, TECPR2, TGFBR1, TNKS, TNRC6B, TRIM33, TRPS1, UBE2D2, WAC, WASF2, WNK1, YAP1, YTHDF3, ZMIZ2, ZMYND11

Column: pnas.1701512114.sd07.xlsx-A-Unnamed_2
Caption: hBCSGs whose expression levels were characterized by their transcripts (detected by Affymetrix probe sets) (**Dataset S7A**)
Genes (69): ADORA2B, AMBRA1, ARHGAP35, ARK2N, ASXL1, ATF7IP, BAZ1B, BCOR, BCR, CD44, CGGBP1, CNOT1, ECPAS, EP400, FAM193A, FBXW7, FGFR2, FLNB, FNDC3A, FOXJ3, FRYL, GLI3, HECTD4, HNRNPD, HSD17B12, LAMA3, LPP, LRIG2, LSM5, MAPRE1, MATR3, MBTPS1, MEF2A, MPHOSPH8, MTPAP, NCOA1, NCOA3, NF1, NRAS, NXN, PARD3, PCBP2, PDS5A, PIK3R1, PTEN, PUM1, RALGAPB, RASA1, RDX, RERE, RYBP, SETD2, SFI1, SLC12A2, STAG1, STAT5B, STAU1, TAOK1, TCF12, TECPR2, TNKS, TRIM33, TRPS1, UBE2D2, WAC, WASF2, WNK1, YTHDF3, ZMYND11

Column: pnas.1701512114.sd07.xlsx-D-Unnamed_1
Caption: hBCSGs whose expression levels were characterized by their transcripts (detected by Affymetrix probe sets) (**Dataset S7A**)
Genes (107): ADORA2B, AMBRA1, ARFIP1, ARK2N, ASH1L, ASXL1, ATF7IP, BAZ1B, BCOR, BCR, BMAL2, BMPR1A, CD44, CDK13, CGGBP1, CLPTM1, CNOT1, DENND2B, DIP2A, ECPAS, EDIL3, EP300, EP400, ERBB2, ERBIN, FAM193A, FBXW7, FGFR2, FLNB, FNDC3A, FOXJ3, FRYL, GAB1, GARRE1, GLI3, GNA12, GNAQ, HECTD4, HNRNPD, HSD17B12, JMJD1C, KAT6A, KTN1, LAMA3, LPP, LRIG2, LRP6, LSM5, LUZP1, MAPRE1, MATR3, MAU2, MBTPS1, MEF2A, MPHOSPH8, MTPAP, MYLK, NABP2, NCOA1, NCOA3, NEDD4, NF1, NPTN, NRAS, NXN, P2RY2, PARD3, PCBP2, PDS5A, PHF21A, PIK3R1, PPM1B, PPP1R12A, PRKD3, PTEN, PUM1, RALGAPB, RASA1, RBM14, RDX, RERE, RNF111, ROR1, RPRD2, RYBP, SETD2, SFI1, SLC12A2, SSBP3, STAG1, STAT5B, STAU1, TAOK1, TCF12, TECPR2, TGFBR1, TNKS, TNRC6B, TRIM33, TRPS1, UBE2D2, WAC, WNK1, YAP1, YTHDF3, ZMIZ2, ZMYND11

Column: pnas.1701512114.sd07.xlsx-E-Unnamed_2; pnas.1701512114.sd07.xlsx-G-Unnamed_2
Caption: hBCSGs whose expression levels were characterized by their transcripts (detected by Affymetrix probe sets) (**Dataset S7A**)
Genes (53): ARFIP1, ARHGAP35, ASXL1, BAZ1B, BCOR, BMAL2, CD44, CGGBP1, CLPTM1, DENND2B, ECPAS, EDIL3, EP300, ERBIN, FAM193A, FGFR2, FLNB, GAB1, GLI3, HNRNPD, JMJD1C, LAMA3, LPP, LUZP1, MAU2, MTPAP, MYLK, NCOA1, NCOA3, NEDD4, NF1, NPTN, NRAS, P2RY2, PCBP2, PDS5A, PTEN, PUM1, RASA1, RERE, RNF111, ROR1, RPRD2, RYBP, SETD2, SFI1, SSBP3, STAG1, STAT5B, TCF12, TECPR2, WAC, WNK1

Column: pnas.1701512114.sd07.xlsx-F-Unnamed_2; pnas.1701512114.sd07.xlsx-H-Unnamed_2
Caption: hBCSGs whose expression levels were characterized by their transcripts (detected by Affymetrix probe sets) (**Dataset S7A**)
Genes (29): ATF7IP, BAZ1B, CD44, CLPTM1, FGFR2, FNDC3A, GNA12, HECTD4, KAT6A, KTN1, MBTPS1, MEF2A, MYLK, NCOA1, NF1, PARD3, PDS5A, PRKD3, PTEN, PUM1, RBM14, RERE, RYBP, STAT5B, STAU1, TAOK1, TCF12, TRIM33, WNK1

Column: pnas.1701512114.sd07.xlsx-I-Unnamed_2
Caption: hBCSGs whose expression levels were characterized by their transcripts (detected by Affymetrix probe sets) (**Dataset S7A**)
Genes (34): ADORA2B, ARHGAP35, CD44, CGGBP1, CLPTM1, DENND2B, FGFR2, FLNB, FNDC3A, GAB1, LUZP1, MAPRE1, MAU2, MBTPS1, MYLK, NCOA1, NCOA3, NEDD4, PARD3, PDS5A, PTEN, PUM1, RASA1, RERE, RNF111, STAG1, STAT5B, STAU1, TAOK1, TCF12, TNKS, TRIM33, WAC, WNK1

Column: pnas.1701512114.sd07.xlsx-I-Unnamed_5
Caption: hBCSGs whose expression levels were characterized by their transcripts (detected by Affymetrix probe sets) (**Dataset S7A**)
Genes (11): CD44, CLPTM1, FGFR2, NRAS, PTEN, RERE, STAT5B, TCF12, WASF2, WNK1, ZMYND11

Column: pnas.1701512114.sd07.xlsx-J-70_Surv_Sign_BCSG
Caption: hBCSGs whose expression levels were characterized by their transcripts (detected by Affymetrix probe sets) (**Dataset S7A**)
Genes (70): ADORA2B, AMBRA1, ARHGAP35, ARK2N, ASXL1, ATF7IP, BAZ1B, BCOR, BCR, CD44, CGGBP1, CNOT1, ECPAS, EP400, FAM193A, FBXW7, FGFR2, FLNB, FNDC3A, FOXJ3, FRYL, GLI3, HECTD4, HNRNPD, HSD17B12, KAT6A, LAMA3, LPP, LRIG2, LSM5, MAPRE1, MATR3, MBTPS1, MEF2A, MPHOSPH8, MTPAP, NCOA1, NCOA3, NF1, NRAS, NXN, PARD3, PCBP2, PDS5A, PIK3R1, PTEN, PUM1, RALGAPB, RASA1, RDX, RERE, RYBP, SETD2, SFI1, SLC12A2, STAG1, STAT5B, STAU1, TAOK1, TCF12, TECPR2, TNKS, TRIM33, TRPS1, UBE2D2, WAC, WASF2, WNK1, YTHDF3, ZMYND11

Column: pnas.1701512114.sd07.xlsx-J-12_genes_of_the_6-gene_pairs_BCSG_survival_predictor; pnas.1701512114.sd09.xlsx-C-C_1D-DDg_analysis; pnas.1701512114.sd09.xlsx-C-Unnamed_1
Caption: hBCSGs whose expression levels were characterized by their transcripts (detected by Affymetrix probe sets) (**Dataset S7A**)
Genes (12): ADORA2B, FGFR2, FLNB, MAPRE1, NCOA1, NRAS, PARD3, RERE, STAT5B, TNKS, WASF2, ZMYND11

Column: pnas.1701512114.sd07.xlsx-J-16_genes_OncoType_Paik_et_al_2004
Caption: hBCSGs whose expression levels were characterized by their transcripts (detected by Affymetrix probe sets) (**Dataset S7A**)
Genes (16): AURKA, BAG1, BCL2, BIRC5, CCNB1, CD68, CTSV, ERBB2, ESR1, GRB7, GSTM1, MKI67, MMP11, MYBL2, PGR, SCUBE2

Column: pnas.1701512114.sd07.xlsx-J-356-gene_van_t_Veer_at_al_2002
Caption: hBCSGs whose expression levels were characterized by their transcripts (detected by Affymetrix probe sets) (**Dataset S7A**)
Genes (346): ABL2, ACKR3, ACOX2, ADGRV1, AFF1, AGAP2, AHNAK, AKAP19, ANK3, ANKRD50, ANO1, APCDD1, APPL2, ARB2A, ARPC4, ART3, ASTN2, ATAD3A, ATF3, ATF4, ATP8B1, ATR, BAIAP2L2, BEX4, BLTP2, BMPR2, BOP1, BPI, BRD8, BYSL, C1QTNF3, CA12, CA2, CALB2, CAMK2N1, CAPN13, CCDC74B, CCDC82, CCL2, CD19, CD5, CDC42BPA, CDH11, CENPF, CEP57, CFAP184, CFAP45, CHGA, CLEC11A, CLIC6, CNGA1, COL23A1, COL3A1, COL4A1, COQ5, CPE, CRACDL, CREB3L2, CRTAP, CRYM, CTSF, CTSK, CXCR3, CYBB, CYP4X1, CYS1, DCAF4, DCUN1D5, DDX21, DDX39A, DENND3, DIP2C, DKK3, DNAJA4, DNAJC2, DNALI1, DNTTIP2, DOP1B, DRAP1, DUSP4, DUSP6, E2F2, ECI1, EEF1D, EML4, EMP2, ENC1, EPDR1, EPHA4, ETFB, F2RL1, F8A1, FAM50B, FBXL2, FCRL5, FMOD, FOXN2, FRMD6, GALNT6, GALNT7, GATA3, GBP1, GEMIN4, GJA1, GLI3, GLIPR2, GLRX2, GLT8D2, GOLM1, GOSR1, GPC4, GPM6B, GPR180, GPRC5C, GREM1, HAGH, HEATR1, HEY1, HMGCS2, HSD11B2, HTRA1, IDO1, IFITM1, IGFBP2, IGFBP7, IGL, IGLL1, IL23A, IL4I1, INHBC, INPP4B, INPP5J, IRF5, IRX2, ISG20, ITGB5, ITGB6, ITGBL1, JAGN1, KANK2, KCNN4, KCTD6, KDM2B, KIF9, KLF9, KLHDC9, KLHL2, KLHL42, KRT16, LAMP3, LASP1, LDOC1, LFNG, LIMCH1, LMO4, LRIG3, LRRC17, LRRC59, LRRC8C, LRRC8D, LRWD1, LURAP1L, LYAR, MAP3K1, MAP7D3, MAST4, MATN2, MATN3, MAU2, MCM4, MEI1, MEIS3, MFSD2A, MICAL2, MID1IP1, MIS18A, MPDZ, MPZL1, MS4A1, MTF2, MTMR2, MYBL1, MYLIP, NEO1, NEURL1B, NIBAN2, NMB, NME2, NOLC1, NPTN, NQO1, NRBF2, NREP, NTN3, NTN4, NUAK1, NUDT16L1, NUFIP2, ODF2L, OGG1, P2RX5, P2RY10, PACSIN3, PALLD, PALMD, PARVA, PDE8B, PDLIM3, PDXK, PGBD5, PHF20L1, PHLDB2, PIERCE1, PIEZO2, PIGT, PIM2, PIP4K2A, PLA2G10, PLAT, PLCXD1, PLK2, PNMT, POU2AF1, POU2F2, PPP1CB, PPT1, PRDM6, PRKD1, PRKG1, PRRX2, PRSS23, PSME4, PTGR1, PUM3, PUS1, RAB11FIP3, RAB3B, RBM38, REEP1, REEP5, RETSAT, REXO2, RIGI, RMND5B, RNF114, RNF43, ROGDI, RPS24, RRP1, RRP1B, RTCA, S100A1, S1PR3, SAR1A, SC5D, SCAMP1, SDF2, SEC13, SEMA4D, SERBP1, SERPINA6, SERPINF1, SFRP2, SFT2D2, SFXN5, SH3BP4, SLC11A2, SLC30A7, SLC40A1, SLC43A3, SLC5A6, SLC7A2, SLC9A2, SMOC2, SNPH, SOD2, SORD, SOX10, SPAG5, SPARC, SPDEF, SPON1, SSR1, STARD10, STK39, STXBP1, SULT1A2, SYNDIG1, SYNJ2BP, TASOR2, TBC1D9, TCF7, TCTN1, TENT5C, TFPI, THEMIS2, TICRR, TMBIM6, TMEM139, TMEM167A, TMEM45B, TMEM50B, TMEM86A, TMEM98, TMX4, TNFSF13B, TNNT1, TOX3, TPPP3, TRAF3IP3, TRAF4, TRIP6, TRPM5, TSPAN15, TSPAN8, TTC7A, TYMP, UBE2Q2, UBXN10, UCHL3, UCHL5, UNC119, UNC5B, UQCRQ, USP22, USP54, VEZF1, VGLL1, VIM, VPREB3, VRK2, VRTN, WDR43, WDR74, WLS, WT1, WWOX, XRN1, YBX1, YWHAH, ZBTB41, ZFHX3, ZNF267, ZNF395, ZNF644, ZPR1

Column: pnas.1701512114.sd07.xlsx-J-50-gene_intinsic_classifier_PAM50_Korde_et_al_2010
Caption: hBCSGs whose expression levels were characterized by their transcripts (detected by Affymetrix probe sets) (**Dataset S7A**)
Genes (50): ACTR3B, ANLN, BAG1, BCL2, BIRC5, BLVRA, CCNB1, CCNE1, CDC20, CDC6, CDH3, CENPF, CEP55, CXXC5, EGFR, ERBB2, ESR1, EXO1, FGFR4, FOXA1, FOXC1, GPR160, GRB7, KIF2C, KRT14, KRT17, KRT5, MAPT, MDM2, MELK, MIA, MKI67, MLPH, MMP11, MYBL2, MYC, NAT1, NDC80, NUF2, ORC6, PGR, PHGDH, PTTG1, RRM2, SFRP1, SLC39A6, TMEM45B, TYMS, UBE2C, UBE2T

Column: pnas.1701512114.sd07.xlsx-J-TAG_264_Ivshina_et_al_2006
Caption: hBCSGs whose expression levels were characterized by their transcripts (detected by Affymetrix probe sets) (**Dataset S7A**)
Genes (209): ABRACL, ANKRD30A, ANLN, ANP32E, AQP9, ASPM, ATAD2, AURKA, AURKB, BIRC5, BMPR1B, BUB1, BUB1B, C1orf21, CACNA1D, CALML5, CBX2, CCL18, CCNA2, CCNB1, CCNB2, CCNE1, CCNE2, CDC20, CDCA2, CDCA3, CDCA5, CDCA7, CDCA8, CDKN3, CDT1, CENPA, CENPE, CENPF, CENPI, CENPK, CENPM, CENPN, CENPW, CEP55, CFAP69, CFAP70, CHEK1, CIRBP, CKS2, CLDN5, CMC2, CNIH4, COL14A1, CX3CR1, CXCL10, CXCL11, CXCL14, CYBRD1, CYP4X1, CYP4Z1, DACH1, DBF4, DEPDC1, DEPDC1B, DLGAP5, DNALI1, DSCC1, DUSP1, E2F8, ECHDC2, ECT2, EGR1, EHD2, ELN, EPHX2, ERBB4, ERCC6L, ESR1, EVL, EXO1, FAM241A, FANCI, FBXO5, FMO5, FOS, FOSB, FOXM1, GAMT, GAS2L3, GFRA1, GGH, GINS1, GINS2, GPR19, GTSE1, H2AZ1, H4C3, HELLS, HJURP, HMGA1, HMGB3, HMMR, HPSE, IGF2, IL4I1, INAVA, INS-IGF2, ISG20, ITGA7, JPT1, KCND3, KIF11, KIF14, KIF18A, KIF18B, KIF20A, KIF23, KIF2C, KIF4A, KIF5C, KIFC1, KLRG2, KPNA2, LAPTM4B, LMNB1, LONRF2, LRP2, LRRC17, MAD2L1, MAPT, MAST4, MCM10, MCM2, MCM4, MCM6, MELK, MFAP4, MGP, MKI67, MMP1, MND1, MTFR2, MUSTN1, MYBL2, NAT1, NAV3, NCAPG, NCAPH, NDC80, NEK2, NMU, NOSTRIN, NOVA1, NPY1R, NTN4, NUDT1, NUF2, NUSAP1, OGN, PBK, PCLAF, PGR, PHF19, PHYHD1, PIF1, PKMYT1, PLAC9, PPP1R3C, PRC1, PSAT1, PTGER3, PTPRT, RACGAP1, RAD51, RAD51AP1, RAI2, RRM2, RUMY1, RUMY2, RUMY3, RUMY4, SACK1D, SAPCD2, SCN4B, SCN7A, SCUBE2, SIRT3, SLC7A5, SOD2, SPAG5, SPC24, SRARP, SRD5A1, STC2, STK32B, SUSD3, SYNCRIP, TACC3, TICRR, TOP2A, TPRG1, TPX2, TRIP13, TTK, TTLL9, TYMS, UBE2C, UBE2S, UBE2T, UHRF1, WDHD1, ZCCHC24, ZWINT

Column: pnas.1701512114.sd07.xlsx-J-94-gene_GGI_Sotiriou_et_al_2006
Caption: hBCSGs whose expression levels were characterized by their transcripts (detected by Affymetrix probe sets) (**Dataset S7A**)
Genes (85): ASPM, AURKA, AURKB, BIRC5, BLM, BUB1, BUB1B, CCNA2, CCNB1, CCNB2, CCNE2, CCT5, CDC20, CDC25A, CDCA3, CDCA8, CDK2, CDKN3, CENPA, CENPE, CENPF, CENPI, CENPN, CENPU, CEP55, CMC2, DDX39A, DLGAP5, DONSON, DSCC1, ESPL1, EXO1, FEN1, FOXM1, GMPS, GTSE1, H2AZ1, HMGB3, HMMR, JMJD6, KIF11, KIF14, KIF15, KIF20A, KIF2C, KIF4A, KIFC1, KPNA2, LMNB1, MAD2L1, MCM10, MCM2, MCM4, MELK, MKI67, MYBL2, NCAPH, NDC80, NUDT1, NUSAP1, OIP5, ORMDL2, PLK1, POLQ, PRC1, PTTG1, RAB5IF, RACGAP1, RNASEH2A, RRM2, SHMT2, SLC7A5, SPAG5, TIMELESS, TMPO, TPX2, TRIP13, TROAP, TTK, TUBA1B, TUBA1C, UBE2C, UBE2N, UBE2S, ZWINT

Column: pnas.1701512114.sd07.xlsx-J-22g-GGS_Aswad_et_al_2015
Caption: hBCSGs whose expression levels were characterized by their transcripts (detected by Affymetrix probe sets) (**Dataset S7A**)
Genes (22): BUB1, CAPN8, CDC45, CDCA5, CDCA8, CENPA, CENPN, KIF13B, KIF14, KIF2C, MCM10, MELK, MTFR2, MYBL2, NAT1, NOSTRIN, ORC6, PIF1, RUMY2, SHCBP1, TICRR, UBE2C

Column: pnas.1701512114.sd07.xlsx-J-Core_EMT_genes_Up-Reg_Taube_et_at_al_2009
Caption: hBCSGs whose expression levels were characterized by their transcripts (detected by Affymetrix probe sets) (**Dataset S7A**)
Genes (89): BGN, BIN1, CCDC92, CCN2, CDH11, CDH2, CDKN2C, CHN1, COL1A2, COL3A1, COL5A2, COPZ2, CREB3L1, CYBRD1, DCN, DDR2, DLC1, DNAJB4, DPT, ECM1, ENOX1, ENPP2, FADS2, FAP, FBLN1, FBLN5, FBN1, FERMT2, FILIP1L, FSTL1, GLYR1, GREM1, HAS2, HS3ST2, IGFBP3, IGFBP4, KANK2, KRT81, LMCD1, LTBP1, LTBP2, MLPH, MME, MMP1, MMP2, MYL9, NEBL, NECTIN3, NID1, NR2F1, NRP1, OLFML3, PCOLCE, PDGFC, PLPP3, PMP22, POSTN, PPM1D, PRR16, PRRX1, PTGER2, PTX3, RGL1, RGS4, ROR1, SCCPDH, SEMA5A, SEPTIN6, SPOCK1, SRGN, STARD13, STC1, SYNC, TAGLN, TBX3, TGFB1I1, THY1, TNFAIP6, TNS3, TPM1, TRAM2, TSHZ1, TUBA1A, UGDH, VIM, WNT5A, XYLT1, ZBTB38, ZEB1

Column: pnas.1701512114.sd07.xlsx-J-Core_EMT_genes_Down-Reg_Taube_et_at_al_2009
Caption: hBCSGs whose expression levels were characterized by their transcripts (detected by Affymetrix probe sets) (**Dataset S7A**)
Genes (144): ABCA12, ABLIM1, ALDH1A3, ALOX15B, ANK3, ANXA3, ANXA8, ANXA8L1, AP1M2, ARHGAP25, ARHGAP8, ARTN, BDKRB2, BIK, CA2, CA9, CAMK2B, CCND2, CDC50B, CDH1, CDH3, CDS1, CELSR2, CKMT1A, CKMT1B, CLDN1, COL17A1, CORO1A, CST6, CTSV, CXADR, CYP27B1, CYP4F11, DSC2, DSG3, DST, E2F5, ELMO3, EPB41L4B, EPCAM, EPHA1, ERMP1, ESRP1, ESRP2, EXPH5, F11R, FAT2, FGFBP1, FGFR2, FGFR3, FST, FZD3, GJB3, GLS2, GNAL, GRHL2, HBEGF, HOOK1, IFI30, IGFBP2, IL18, IL1B, IL1RN, IL4R, IRF6, IRX4, ITGB4, JAG2, JUP, KCNK1, KIAA0040, KLK10, KLK5, KLK7, KLK8, KRT14, KRT15, KRT16, KRT17, KRT18, KRT5, KRT6B, LAD1, LGALS7, LRRC1, LSR, MPZL2, MST1R, MYO1D, MYO5C, NDRG1, NEFM, NMU, NUP62CL, P3H2, PERP, PI3, PLS1, POLR3G, PRKCH, PRRG4, PRSS8, PTPN3, RAB25, RHBDF2, RHOD, RLN2, RNF128, RPS6KA1, RTEL1, S100A14, S100A7, S100A8, SAA1, SERPINB1, SERPINB2, SH2D3A, SLC2A9, SLC6A8, SLPI, SMPDL3B, SNCA, SNX10, SPINT2, SPRR1A, SPRR1B, ST14, STAC, STAP2, SYK, THBD, TMEM40, TMPRSS11E, TMPRSS4, TNFRSF6B, TP63, TRIM29, TSPAN1, UCHL1, VSNL1, WWC1, XDH, ZBED2, ZNF165

Column: pnas.1701512114.sd07.xlsx-J-Two_Basal_BC_subclasses_Down_reg_Sabatier_et_al_2011
Caption: hBCSGs whose expression levels were characterized by their transcripts (detected by Affymetrix probe sets) (**Dataset S7A**)
Genes (196): ABCA3, ABCC4, ACSL5, ADAM8, ADORA2A, AFG2B, AIFM2, AIM2, ANKRD22, ANXA7, APOE, ASPHD2, ATP8A1, BIRC3, BMAL2, BTN3A1, BTN3A3, BUB3, C1RL, C1S, C1orf174, C2CD2, C9orf72, CALHM6, CASP10, CASS4, CBS, CCDC69, CCDC88C, CD38, CDCA3, CDCP1, CEBPD, CENPA, CEP55, CGAS, CHCHD1, CLEC2D, CLEC7A, CTSS, CUL2, CYBA, DAZAP1, DDX50, DHX34, DNAJC9, DRAM1, DRC9, DTX3L, E2F5, ECE2, ELL, EME2, EMG1, EPB41, ERAP1, ERO1B, ETV6, ETV7, FAM53B, FBL, FBXL14, FERRY3, FOXJ2, FOXM1, GABPB2, GALM, GBP4, GBP5, GLRX, GRK3, GRWD1, GTSE1, GYG1, GZMA, HEATR1, HERPUD1, HLA-DOB, HSH2D, HSPA4, ICAM1, IFI30, IGL, IL12RB1, IL15, IL15RA, IL27RA, IL32, INTS13, IRF1, ISCU, ITGB7, KBTBD8, KLRC1, LAG3, LAP3, LARS1, M6PR, MAGOHB, MAP2K1, MCM10, MCMBP, ME2, MICB, MINPP1, MKI67, MRTO4, MYNN, NBN, NCF1, NFE2L3, NFKB2, NFKBIE, NME3, NOC3L, NOP16, NOP2, NR1H3, NSMCE4A, NUP93, PARP8, PARVB, PCOLCE2, PCSK6, PHB2, PHF19, PIM2, PLCL2, PLGRKT, PNKD, POGLUT1, PPA1, PPIF, PPP1R15B, PQBP1, PRR13, PSAP, PSMA5, PSMB10, PSMB2, PSMB8, PSMB9, PSMG4, PTPN6, PUS1, RAP2B, RARS1, RASGEF1A, RCL1, RELB, RFX5, RGS1, RILPL2, RIMKLB, RNF207, RPS21, SCML1, SEC23IP, SELENOH, SGPL1, SIAH2, SKAP1, SLC2A6, SLC4A1AP, SLC7A1, SOCS3, SOD2, SRGN, STAMBPL1, STAT1, STYK1, TAGAP, TAP1, TAPBPL, TCOF1, TEAD4, TIAL1, TLR2, TNFAIP2, TNFRSF14, TNFRSF1B, TRABD, TRAF3, TRAFD1, TREX1, TYMP, TYSND1, UBD, VCAM1, WARS1, XPNPEP1, YBX3, ZCCHC9, ZFP42, ZMIZ2, ZNF512B

Column: pnas.1701512114.sd07.xlsx-J-Two_Basal_BC_subclasses_Up-_reg_Sabatier_et_al_2011
Caption: hBCSGs whose expression levels were characterized by their transcripts (detected by Affymetrix probe sets) (**Dataset S7A**)
Genes (157): ACSL3, ACTA2, ACTG2, ACTN1, ACVR1, ADAMTS12, AGPAT2, AHNAK, ANO1, AOC3, AOPEP, AQP1, ATL1, BGN, BOC, C1orf116, CACHD1, CADM1, CALD1, CAPN2, CAPN5, CARD19, CAV1, CAVIN1, CCDC15, CD81, CEP41, CNIH3, CNN2, CNPY4, COPS8, COPZ2, CTNND2, CX3CR1, DAAM1, DACT3, DDAH1, DDR2, DIPK1B, DLC1, DNAAF9, EDN2, EDNRA, EFNA3, ELAPOR2, ENDOD1, ENPP1, EPHA3, ERBB4, EXTL2, FAP, FBXW2, FERMT2, FHL1, FKBP9, FLNA, FLNC, FSTL1, GPC1, GSTA1, GTF2I, H2AC6, H2AC8, H4C11, H4C8, HSPG2, IRAG1, ITGB5, KANK2, KATNAL1, KCNMB1, KCTD1, KIDINS220, KLHDC10, LAMA2, LGALSL, LGR6, LIMS2, LIN28A, MAGI3, MAPK7, MBOAT2, MDFI, MIMS2, MMGT1, MPRIP, MSRB3, MTSS1, MXRA7, MXRA8, MYH10, MYH9, MYL9, MYLK, NAV3, NCOA1, NDUFV1, NME7, NOSTRIN, NPR2, NPR3, OBSL1, PALM2AKAP2, PARVA, PCDH18, PDE5A, PDGFD, PERP, PICALM, PLSCR3, PPP1R1B, PRICKLE1, PTPN21, PTPRZ1, RABGAP1, RCAN1, RFLNB, RGS4, RGS5, RIT1, RTN4, RUNX1, SAV1, SEMA5A, SH3PXD2A, SLC4A3, SLIT3, SMTN, SNAI2, SNRPN, SNX21, SORT1, SPEG, SPOCK1, SPRED2, SRPX2, STARD13, TAGLN, TGFB1I1, THBS4, TIMP3, TLN2, TMEM134, TMEM192, TMEM61, TOP6BL, TPM2, TTC28, TTC3, TUBG2, UACA, VPS37D, VSNL1, ZCCHC24, ZFYVE1, ZNF20, ZNF385D

Column: pnas.1701512114.sd03.xlsx-Supplementary_Table_3-Unnamed_4; pnas.1701512114.sd03.xlsx-Supplementary_Table_3-Unnamed_6
Caption: by National Center for Biotechnology Information (NCBI) Entrez annotation (hereafter referred to as hBCSGs) (**Dataset S3**)
Genes (126): ADORA2B, AFG2A, AMBRA1, AMOTL1, AMZ1, ARFIP1, ARHGAP35, ARK2N, ASH1L, ASXL1, ATF7IP, BAZ1B, BCOR, BCR, BMAL2, BMPR1A, CD44, CDK13, CGGBP1, CLPTM1, CNOT1, DENND2B, DIP2A, ECPAS, EDIL3, EP300, EP400, ERBIN, FAM193A, FBXW7, FGFR2, FLNB, FNDC3A, FOXJ3, FRMD6, FRYL, GAB1, GARRE1, GATAD2B, GLI3, GNA12, GNAQ, HECTD1, HECTD4, HNRNPD, HSD17B12, IRAK1BP1, JMJD1C, KANSL1, KAT6A, KTN1, LAMA3, LPP, LRIG2, LRP6, LSM5, LUZP1, MAPRE1, MATR3, MAU2, MBTPS1, MEF2A, MGARP, MPHOSPH8, MTPAP, MYLK, NABP2, NCOA1, NCOA3, NEDD4, NF1, NPTN, NRAS, NXN, P2RY2, PARD3, PCBP2, PDS5A, PHF21A, PIK3R1, PPM1B, PPP1R12A, PRKD3, PROX2, PTEN, PUM1, RAB10, RALGAPB, RASA1, RBM14, RDX, RERE, RNF111, ROR1, RPRD2, RYBP, SETD2, SFI1, SLC12A2, SPPL3, SPRED1, SSBP3, STAG1, STAT5B, STAU1, TAB3, TAOK1, TCF12, TECPR2, TGFBR1, TNKS, TNRC6B, TRIM33, TRPS1, TTC7A, UBE2D2, WAC, WASF2, WNK1, YAP1, YTHDF3, ZMIZ2, ZMYND11, ZNF326, ZNF445, ZYG11B

Column: pnas.1701512114.sd04.xlsx-supplementary_table_4-Supplementary_Table_4_Somatic_mutations_of_hBCSGs_identified_from_the_human_BC_tissues_and_cell-lines_somatic_mutation_databases; pnas.1701512114.sd04.xlsx-supplementary_table_4-Unnamed_1
Caption: observed that ∼64% (81/126) of hBCSGs are mutated in human BC (Fig. 3A and **Dataset S4**)
Genes (81): ADORA2B, AMBRA1, AMZ1, ASH1L, ASXL1, BAZ1B, BCOR, BMAL2, BMPR1A, CLPTM1, CNOT1, DENND2B, ECPAS, EP300, EP400, ERBIN, FAM193A, FBXW7, FGFR2, FLNB, FOXJ3, FRMD6, FRYL, GAB1, GARRE1, GLI3, HECTD1, HECTD4, HNRNPD, JMJD1C, KTN1, LAMA3, LPP, LRP6, LUZP1, MATR3, MBTPS1, MEF2A, MPHOSPH8, MTPAP, MYLK, NCOA1, NCOA3, NF1, NPTN, NRAS, PARD3, PDS5A, PIK3R1, PPM1B, PPP1R12A, PRKD3, PROX2, PTEN, RALGAPB, RASA1, RNF111, ROR1, RPRD2, SETD2, SFI1, SLC12A2, STAG1, STAT5B, STAU1, TAB3, TCF12, TECPR2, TNKS, TNRC6B, TRIM33, TRPS1, WAC, WASF2, WNK1, YAP1, YTHDF3, ZMIZ2, ZMYND11, ZNF445, ZYG11B

Column: pnas.1701512114.sd09.xlsx-D-D_2D-DDg_Analysis_Using_OW_G_S_modified_2D-DDg_method; pnas.1701512114.sd09.xlsx-D-Unnamed_2; pnas.1701512114.sd09.xlsx-E-E_1D-based_V_K_modification_of_SWVg_for_3_groups_for_6_pairs; pnas.1701512114.sd09.xlsx-E-Unnamed_2
Caption: prognostication of the BC patients using this six-gene-pair classifier (see Fig. S15 and see **Dataset S9 C and E**)
Genes (6): ADORA2B, FLNB, MAPRE1, NCOA1, PARD3, TNKS

Column: pnas.1701512114.sd09.xlsx-D-Unnamed_1; pnas.1701512114.sd09.xlsx-D-Unnamed_3; pnas.1701512114.sd09.xlsx-E-Unnamed_1; pnas.1701512114.sd09.xlsx-E-Unnamed_3
Caption: prognostication of the BC patients using this six-gene-pair classifier (see Fig. S15 and see **Dataset S9 C and E**)
Genes (6): FGFR2, NRAS, RERE, STAT5B, WASF2, ZMYND11
